Paper: PMC8194245
Gene lists read by software from the paper's tables and supplementary files (Rummagene). Names were converted to human gene symbols, whatever the organism studied; row order is not kept.

Column: 13048_2021_Article_828.nxml--miRNA
Caption: that LINC00922 was predominantly located in the cytoplasm of ES-2 and SKOV3 cells (Fig. **4**)  The changes in the expression levels of 307 mRNAs in ovarian cancer1.09E-08IKBKBKCNK9GFAPMARCH9PPP1R16BSMG1SGSM2SLIT23.06E-07HYDINTMEM185B4.15E-07UNC5BHAS2PCDHA5ZDHHC23CHFRFAM189BBCL7ALHPPANKRD33BLCP1KCNK15FSTL47.63E-05RAB4BCYB561TFAP2ARNF213CLUHKLHL18JAG24.44E-07TMTC2BAIAP2KIAA1324SHROOM3DAPP1SPATA6LPREX1ABHD17CPLCH1KLK10EPHB2NDC1KLF5DNAH7TIAM2UBN1FARP1DDIASKDM2AITGB5SPSB4AREL1KMOMAK6.27E-12GABBR2NHSL1CELSR39.41E-14SNX30SEZ6L2PHYHIPLVKORC1L19.36E-07DNM2TMEM156FRAS11.06E-05ALPLKMT5ACCDC120CCDC40ORAI2ARHGAP30NOX4GPBP1L1AMOTAK4THRBCTNNBIP14.73E-03CBX2PCDHA13CSF1SLC36A1ATXN7L23.76E-05SP1UGT8COL3A1VAV3CEP76GATAD2ASTYK1AGO3ZFHX3CDH24SMPD4IFITM10RAB11FIP1
Genes (100): RSPO3, RDH10, GPD2, CDH6, ALDH1L2, PARVG, RAB11FIP1, CA12, PPP1R1C, LGR5, CCDC146, CDK16, UPF3A, GRIP1, ADGRG2, CDK1, BMAL2, SHISA9, CADM1, FMN1, ZNF710, PGM2L1, COL23A1, SLA2, OVOL2, CHD6, PLEKHH1, MFAP5, GATAD2A, ZFP64, GRHL2, LMNB1, PISD, ZFHX3, AK4, AHNAK2, RUMY4, NPAS3, SEMA4D, BHLHE41, HTT, RCOR1, NUAK2, RNF183, VANGL1, SLC35E2B, TNFAIP8, VEGFA, CCDC6, BORA, SLC11A1, MYB, RNF43, SIM2, TNRC18, PFKFB4, ARHGAP26, LRRK1, THSD4, MPP3, SCEL, BDH1, CAPN12, VTCN1, POLQ, RCOR3, ALDH3B2, BMP7, EHF, CDC7, MECOM, OSBPL10, MET, CASP8, CFAP44, PWWP2B, MCU, TFCP2L1, TRAF2, BCL11A, BAK1, SLC2A1, SLC30A7, ZNF367, KATNAL2, PRR11, CD80, TAF10, RELT, HAPLN1, PASK, PTPN3, VASH1, AGRN, ERBB3, SP1, IKBKB, FRAS1, EML6, DCDC2

Column: 13048_2021_Article_828.nxml--P
Genes (94): GABRE, SSX2IP, ESCO2, LILRB2, MCU, SOX6, IGF2BP3, MET, LPCAT4, SMURF2, HMGA2, SNX30, ASPNAT, SPSB4, ST6GAL1, GEN1, CMKLR1, DOT1L, BCAT1, SLC38A12, SASS6, XDH, AIFM2, EPB41, PGM2L1, NR6A1, TLL1, STYK1, HIVEP3, SGPL1, ESRP1, NPAS3, RNFT2, SLC5A3, DNMT3B, SLFN13, PPIL2, DGAT2, CELSR3, AREL1, CCDC88C, BHLHE41, PDLIM1, TMEM185B, SH3BP2, SP1, EDEM1, MMP12, SORT1, BCL2L1, SIM2, TNC, POLH, SLC36A1, DYRK2, DOCK8, TNRC18, MCF2L, ARHGAP26, SLC35F2, EDN1, ZNF367, UGT8, RCOR1, VANGL1, GPD2, PLEKHH1, CADM1, SETD6, ZNF691, MYO5B, CBX2, RAPGEFL1, ARHGEF11, HCAR1, NOL4L, SEL1L3, AK4, PFKFB4, RELT, ENTPD8, ZMYND8, ZNF250, TMTC2, ZFHX3, CEP76, HOXA9, AP1S3, CHD6, TNFRSF21, GPD1, PPP1R1C, AMOT, SLC43A2

Column: 13048_2021_Article_828.nxml--P_1
Genes (94): RNFT2, BCL7A, SHOX2, PDPR, GET4, EML6, LSM14B, HTT, ESRP1, CCDC6, GTPBP2, PFKFB4, UBE2Z, TFAP2A, SLIT2, KDM2A, PROSER1, NFE2L3, TLL1, SLC43A2, DNMT3A, SOX6, PHYHIPL, IKBKB, IGSF3, IQSEC3, CDH1, SP1, HAPLN1, DAW1, PELI1, ZNF367, XG, THRB, SEC14L2, ODF2L, SLC36A1, LRRK1, NOS1AP, TMEM156, NHSL1, AP1S3, ADGRE2, PRR11, TDRD5, PODXL, CASP2, SLC17A5, GRIP1, MOV10, ABHD17C, RAB11FIP1, IL12A, AMOT, SLAIN1, TMEM108, GABBR2, PLEKHB2, CADM1, SMC4, GATAD2A, SLC38A10, TMEM74B, SLFN13, EPHB2, FMN1, KLF5, PLCH1, ANLN, ABCA1, SMURF2, RELT, SLC44A5, RGS1, AK5, ZNF682, KMT5A, KLHL18, AK4, FN1, ZFHX3, HMGA2, FARP1, TMTC2, TANC1, CD80, SDC3, LIMK1, ZNF691, EPB41L4A, DYRK2, CSF1, NPAS3, MSR1

Column: 13048_2021_Article_828.nxml--P_2
Genes (93): CELSR3, PLCH1, AK4, PCDHA13, SLIT2, SPATA6L, MARCHF9, AREL1, CYB561, TIAM2, PCDHA5, PREX1, SMG1, CDH24, SHROOM3, FARP1, UNC5B, THRB, CCDC40, IFITM10, GATAD2A, SEZ6L2, UGT8, AMOT, COL3A1, KLHL18, JAG2, RAB4B, LHPP, VKORC1L1, CCDC120, KMO, KDM2A, VAV3, STYK1, CBX2, NOX4, GPBP1L1, TMEM185B, BAIAP2, KMT5A, IKBKB, ITGB5, LCP1, DNAH7, NHSL1, EPHB2, PPP1R16B, TFAP2A, DDIAS, TMEM156, KLK10, PHYHIPL, ATXN7L2, DNM2, NDC1, FSTL4, BCL7A, SPSB4, CTNNBIP1, SNX30, SP1, KLF5, HYDIN, MAK, ZDHHC23, GFAP, ENTREP3, GABBR2, ALPL, DAPP1, SMPD4, RAB11FIP1, ORAI2, ELAPOR1, SGSM2, ARHGAP30, UBN1, TMTC2, ABHD17C, KCNK9, FRAS1, CLUH, SLC36A1, HAS2, AGO3, ANKRD33B, RNF213, CEP76, CSF1, CHFR, KCNK15, ZFHX3
